Paper: PMC11256179
Gene lists read by software from the paper's tables and supplementary files (Rummagene). Names were converted to human gene symbols, whatever the organism studied; row order is not kept.

Column: BTM2-9-e10659-s003.docx-0-CYP450
Genes (5): CYP1A2 CYP2B6 CYP2C9 CYP2D6 CYP3A4
